Paper: PMC11307415
Gene lists read by software from the paper's tables and supplementary files (Rummagene). Names were converted to human gene symbols, whatever the organism studied; row order is not kept.

Column: main.nxml-Table_1-Gene
Genes (10): ABCB11 ABCB4 IL6 TLR4 IL17A NR1H4 TGFB1 PNPLA3 IFNL3 GPBAR1
